Paper: PMC8564072
Gene lists read by software from the paper's tables and supplementary files (Rummagene). Names were converted to human gene symbols, whatever the organism studied; row order is not kept.

Column: Table1.DOCX-0-mutated_gene; Table2.DOCX-0-EIF2B_gene
Caption: Click here for additional data file
Genes (5): EIF2B1, EIF2B2, EIF2B3, EIF2B4, EIF2B5
